Gene lists read by software from the paper's tables and supplementary files (Rummagene). Names were converted to human gene symbols, whatever the organism studied; row order is not kept.

Genes (1371): ABCG5, ABLIM2, ABRACL, ABTB3, ACKR4, ACKR5, ACOD1, ACOT7, ACOT8, ACRBP, ACSL5, ACTA2, ADA2, ADAM23, ADAMDEC1, ADAMTS14, ADCY1, ADCY2, ADCY7, ADGRB2, ADGRG2, ADGRG5, ADGRG6, ADORA3, AFAP1L2, AHR, AHSG, AIF1, AIF1L, AK6, AKAP6, AKR1C3, ALCAM, ALDH1A3, ALOX5AP, AMIGO2, AMZ1, ANGPT4, ANK3, ANKRD13D, ANKRD45, ANKRD55, ANO4, ANXA13, ANXA3, AP1S3, AP3S1, APOBEC3F, APOD, APRT, ARAP2, ARF5, ARHGAP11A, ARHGAP15, ARHGAP30, ARHGAP4, ARHGAP45, ARHGAP9, ARHGDIB, ARHGEF16, ARHGEF25, ARL4C, ARL5C, ARMH4, ARNT2, ARRB2, ARSJ, ART4, ASAH1, ASB13, ASB9, ASF1B, ASRGL1, ASTN1, ATP10B, ATP13A5, ATP1A2, ATP2A3, ATP8A1, AURKA, AXIN2, B2M, B3GALT2, B3GNT3, B4GALNT1, B4GALNT3, B4GALNT4, B4GALT4, B4GALT6, BAALC, BAMBI, BANK1, BASP1, BATF2, BATF3, BAX, BCAS1, BCAS4, BCAT1, BCL11A, BCL11B, BCL2A1, BCL2L15, BCL7C, BEND5, BEX5, BFSP1, BICD1, BIN2, BLNK, BLVRA, BMAL1, BMP3, BMP4, BMP7, BMPR1B, BNC1, BORCS6, BRCA1, BRD3OS, BRINP2, BTF3, BTK, BTLA, BUB1B, C1QA, C1QC, C1QTNF2, C1QTNF3, C1QTNF7, C1S, C2, C3AR1, C4BPA, C5AR2, CA11, CACNA1C, CADM1, CADM2, CADM4, CADPS, CALHM5, CALM2, CALML4, CALN1, CAMK2G, CAMK4, CAPG, CAPN5, CAPRIN2, CARD14, CARMIL2, CARNS1, CCDC141, CCDC160, CCDC166, CCDC170, CCDC184, CCDC3, CCDC7, CCDC74B, CCDC8, CCDC88B, CCKAR, CCL19, CCL20, CCL21, CCL5, CCN4, CCNB1, CCND1, CCNJL, CCR5, CCR7, CCRL2, CD180, CD19, CD1E, CD2, CD22, CD24, CD244, CD247, CD27, CD274, CD2BP2, CD300LF, CD37, CD38, CD3D, CD3E, CD3G, CD4, CD5, CD53, CD55, CD6, CD69, CD72, CD74, CD79A, CD79B, CD84, CD86, CD8A, CD8B, CD96, CDC25B, CDC25C, CDCP1, CDH11, CDH19, CDH2, CDH3, CDK1, CDKN3, CDRT4, CEACAM16, CENPK, CENPL, CENPW, CEP19, CERKL, CERS4, CES2, CFAP251, CFB, CFD, CFI, CFP, CGN, CGNL1, CHAF1B, CHCHD6, CHGA, CIITA, CKAP2L, CLDN1, CLDN11, CLEC3B, CLEC4A, CLEC9A, CLIC1, CLMP, CMC1, CMKLR1, CMTM3, CNKSR2, CNN2, CNR2, CNRIP1, COCH, COL13A1, COL14A1, COL23A1, COL28A1, COL4A3, COL4A4, COL8A1, COLEC12, CORO1A, CORO2A, COTL1, CPE, CPNE5, CPZ, CRABP1, CRACR2A, CRIP1, CRLF1, CROCC2, CRTAM, CRYBA4, CRYBB1, CSGALNACT1, CSKMT, CST7, CTLA4, CTNNAL1, CTSC, CTSL, CTSS, CTSW, CX3CR1, CXCL10, CXCL11, CXCL13, CXCL6, CXCL9, CXCR3, CXCR6, CYBB, CYFIP2, CYP11A1, CYP24A1, CYTH4, CYTIP, DACT1, DACT2, DACT3, DAPP1, DBN1, DCN, DDAH1, DDIT4L, DEF6, DENND1C, DENND2D, DERL3, DGKB, DGKG, DHDH, DHRS9, DIXDC1, DKK1, DKK3, DLG3, DLGAP1, DLK1, DNAAF6, DNAI2, DNLZ, DOCK2, DOCK8, DOK1, DOK2, DOK4, DPCD, DPEP2, DPP4, DPYS, DPYSL3, DPYSL4, DRC10, DRC4, DSG2, DTNB, DUSP19, DUSP26, E2F1, E2F2, EDARADD, EEF1A1, EEF1B2, EEF1G, EFEMP1, EFEMP2, EFHC2, EFHD2, EFNA3, EGFL8, EIF3E, EIF3G, EIF3H, EIF3K, EIF3M, ELFN2, ELOVL2, EMB, EMILIN1, EMILIN3, EMP3, EMX2, ENHO, ENO2, ENPP5, ENTPD2, ENTPD8, EOMES, EPB41L3, EPB41L4B, EPHB3, EPHB6, EPPK1, EPSTI1, ERAP2, ERBB3, ERCC6L, ERICH2, ESCO2, ESYT3, ETV1, EVA1A, EVC, EVI2A, EVI2B, EXOC3L4, F13A1, FABP3, FABP7, FADS6, FAIM2, FAM107B, FAM110C, FAM124A, FAM131B, FAM162A, FAM171B, FAM181B, FAM20A, FAM216B, FAM81A, FASLG, FAU, FBLN1, FBN2, FCER1G, FCGR1A, FCGR3A, FCHO1, FCRL1, FCRL3, FCRL5, FCRLB, FERMT3, FEZ1, FGD2, FGD3, FGF22, FGF9, FGFR2, FHDC1, FHOD3, FIBIN, FKBP10, FKBP2, FLRT3, FLT4, FMN1, FMNL1, FMOD, FNBP1, FNDC4, FOLR3, FOXD2, FOXD3, FOXO6, FOXP2, FRG1, FRMD4B, FRMPD1, FRRS1, FRRS1L, FSIP1, FUNDC1, FXYD6, FYB1, FZD10, FZD2, FZD3, GADD45GIP1, GALNT3, GALNT6, GALNTL5, GAPT, GAS2, GAS2L3, GAS7, GATA6, GBP6, GCHFR, GCNT4, GCSAM, GDPD1, GDPD5, GFAP, GFRA3, GGT7, GIMAP1, GIMAP2, GIMAP6, GJB1, GJC3, GJD3, GLI1, GLIPR2, GLP1R, GLRB, GLRX, GLT8D2, GMFG, GMIP, GMPR, GNA15, GNAZ, GNG10, GNLY, GOLT1A, GPBAR1, GPM6A, GPNMB, GPR141, GPR156, GPR171, GPR174, GPR18, GPR19, GPR20, GPR37, GPR65, GPR68, GPR75, GPRIN2, GPSM2, GPX1, GRAMD2B, GRAP2, GRB14, GREM1, GRIK3, GRIK5, GRIN1, GRTP1, GSDMD, GSPT2, GZMA, GZMK, GZMM, HAL, HAND2, HAS2, HAVCR2, HBB, HCK, HCLS1, HCN1, HCST, HDAC11, HDAC8, HDHD3, HEBP1, HELLS, HEXB, HEY2, HINT1, HK3, HMCN2, HMGN5, HNF4G, HOMER3, HOOK1, HOPX, HOXA11, HOXB7, HOXB8, HOXC13, HOXD10, HPCA, HPCAL4, HPGD, HPS6, HPSE, HRCT1, HSD3B7, HSH2D, HTRA3, ICOS, IDO1, IFI30, IFI35, IFI44L, IFIT2, IFIT3, IFNG, IFT22, IGF2BP2, IGFBP2, IGFBP6, IGSF1, IGSF11, IGSF6, IKBKE, IKZF1, IKZF3, IL10, IL10RA, IL12RB1, IL12RB2, IL16, IL17RB, IL18, IL18R1, IL18RAP, IL1A, IL1RN, IL20RA, IL21R, IL24, IL2RG, IL31RA, IL4I1, IL7, IL7R, IMPA2, INHBA, INKA1, IQGAP2, IRAG2, IRF1, IRF5, ISG20, ISLR, ITGA4, ITGA8, ITGA9, ITGAE, ITGAX, ITGB2, ITGB7, ITK, JAK3, JAKMIP1, JAKMIP2, JAKMIP3, JAML, KANK2, KANK4, KARS1, KAZALD1, KCNA3, KCNAB2, KCNAB3, KCNG1, KCNIP4, KCNK1, KCNK2, KCNK9, KCNN4, KCNQ3, KCNT2, KCTD11, KCTD12, KERA, KHDRBS3, KIAA1549L, KIAA1755, KIF11, KIF18B, KIF1A, KIF22, KIF4A, KIF5C, KIFC1, KLF5, KLHL4, KLHL8, KLK10, KNL1, KNSTRN, KRT18, KRT19, KRT24, KRT8, KYNU, LAIR1, LAMP3, LAPTM5, LAT, LAT2, LBH, LCK, LCP1, LCP2, LDHA, LEF1, LHFPL2, LIMD2, LIMK1, LIN7A, LIN7B, LIPA, LIPC, LMNB1, LMO1, LMO2, LMO3, LOXL1, LPAR2, LPAR5, LPCAT2, LPXN, LRATD1, LRCH2, LRP2, LRP4, LRRC17, LRRC25, LRRC49, LRRTM1, LRRTM4, LSP1, LST1, LTB, LUM, LURAP1L, LUZP2, LXN, LY75, LY86, LY9, LY96, LYPD6, LYZ, MAD2L1, MAP4K1, MAPK4, MARCHF1, MARCKSL1, MARCO, MATK, MBOAT1, MBP, MCEMP1, MCOLN2, MCTP2, MDK, MED21, MEGF9, MEIS2, MEIS3, MELTF, MEOX1, MEST, MFAP2, MFAP3L, MFAP5, MFSD2A, MGAT3, MICAL2, MIEN1, MILR1, MISP3, MKI67, MLIP, MLLT11, MMP23B, MMRN1, MNS1, MOK, MPO, MPP7, MPPED2, MPZ, MRAP2, MREG, MRGBP, MRGPRF, MRPS33, MS4A1, MS4A7, MS4A8, MSANTD3, MSC, MSR1, MSX2, MT3, MTMR7, MTSS1, MXRA7, MYBPC3, MYCL, MYL3, MYO1F, MYO1G, MZB1, NAB2, NACA, NALF2, NANOS3, NAPSA, NCAM1, NCAM2, NCAPG, NCF1, NCF2, NCF4, NCKAP1L, NCMAP, NDP, NDRG4, NDUFA1, NDUFS5, NEGR1, NEK10, NFAM1, NFE2L3, NGFR, NIM1K, NKAIN2, NKD1, NKG7, NKX3-2, NME7, NMI, NOP53, NPFFR2, NPHS2, NPL, NPY1R, NPY5R, NR2F1, NRG1, NRXN1, NSG1, NSMCE1, NT5C, NT5E, NTM, NTNG1, NTRK3, NUCB2, NUDT2, NUGGC, NUP210, NUPR1, NXPH3, OCA2, OCIAD2, OLFML2A, OLFML3, OLR1, OPRD1, ORAI1, OSR1, P2RX1, P2RY14, P2RY6, P2RY8, PACSIN1, PADI4, PAFAH1B3, PAK1, PAK5, PAPPA2, PAQR8, PARD6B, PARD6G, PARP8, PARVG, PAX9, PCDH20, PCLAF, PDCD1LG2, PDCD4, PDE4D, PDGFC, PDLIM2, PDLIM4, PDPN, PEG10, PET100, PEX5L, PFDN5, PFDN6, PFKP, PGAP4, PGM5, PHETA2, PHF21B, PHF24, PHOSPHO2, PHYHIP, PI16, PIK3AP1, PIK3IP1, PIK3R5, PILRA, PIN1, PIP5K1B, PKIB, PKIG, PKM, PLA2G4A, PLAC8, PLAC9, PLCB2, PLCXD3, PLD1, PLD4, PLEK, PLEKHA4, PLEKHB1, PLEKHH1, PLEKHH2, PLN, PLP1, PLSCR5, PLXDC2, PLXNA4, PLXNC1, PMEL, PMP22, POSTN, POU2AF1, POU2F2, POU3F2, PPIB, PPIH, PPP1R12B, PPP2R2B, PRF1, PRKAG3, PRKCB, PRKCD, PRKCQ, PROCR, PROKR2, PROX1, PRR16, PRR5, PRRG4, PRRT1, PRSS33, PRTFDC1, PRX, PRXL2B, PSD4, PSMB10, PSMB8, PSMB9, PSME1, PSME2, PSMG4, PSTPIP1, PTCHD1, PTGES, PTGFR, PTGIS, PTHLH, PTK7, PTMA, PTPN18, PTPN22, PTPN6, PTPN7, PTPRC, PTPRCAP, PTPRF, PTPRO, PVRIG, RAB11FIP4, RAB13, RAB15, RAB27B, RAB29, RAB31, RAB32, RAB34, RAB37, RAB38, RAB39B, RAB3A, RAB3IL1, RAB3IP, RAB40B, RAC2, RACGAP1, RACK1, RAD51B, RALGPS2, RAP1GAP, RAP1GAP2, RAP2B, RARB, RARG, RARRES1, RASAL3, RASGEF1C, RASGRP1, RASGRP3, RASL10B, RASSF10, RASSF5, RASSF7, RBL1, RBM43, RBP1, RCAN2, RCN3, REC114, RECK, RELN, RELT, RENBP, RETN, RFC4, RGS10, RGS14, RGS18, RGS2, RGS20, RGS7, RHOD, RHOH, RHOJ, RIGI, RILPL2, RINL, RIPOR3, RMI2, RNASE6, RNASEH2A, RNASEL, RNF39, ROBO2, ROMO1, ROR1, RPL10, RPL10A, RPL11, RPL12, RPL13, RPL13A, RPL14, RPL15, RPL18, RPL18A, RPL19, RPL21, RPL22, RPL22L1, RPL23A, RPL24, RPL26, RPL27, RPL27A, RPL28, RPL29, RPL3, RPL30, RPL31, RPL32, RPL35, RPL35A, RPL36, RPL36A, RPL36AL, RPL37, RPL38, RPL4, RPL5, RPL6, RPL7, RPL7A, RPL8, RPL9, RPLP0, RPS10, RPS11, RPS12, RPS13, RPS14, RPS15, RPS15A, RPS16, RPS17, RPS18, RPS19, RPS2, RPS20, RPS21, RPS23, RPS24, RPS25, RPS27, RPS27A, RPS3, RPS3A, RPS4X, RPS5, RPS6, RPS6KA1, RPS7, RPS8, RPS9, RPSA, RRAD, RRM2, RSPH1, RSPO1, RTKN, RTL1, RUBCNL, RUNX3, S100A1, S100A13, S100A14, S100A4, S100A5, S1PR2, S1PR3, S1PR4, SALL2, SAMD13, SAMD14, SAMD3, SAMHD1, SASH3, SBSPON, SCD5, SCG2, SCG3, SCIMP, SCN1B, SCN2A, SCN3B, SCN7A, SCNN1D, SCRG1, SCUBE3, SDF2L1, SDS, SEC61G, SELENOF, SELENOM, SELL, SEMA3D, SEMA4A, SEMA4B, SEMA4D, SEPTIN1, SERGEF, SERPINA1, SFRP1, SFRP2, SGCZ, SH2D1A, SH2D2A, SH2D4A, SH3BP1, SH3GL3, SH3PXD2B, SHISA2, SHISA3, SHROOM3, SHTN1, SIDT1, SINHCAF, SIT1, SKAP1, SLA, SLA2, SLAIN1, SLAMF1, SLAMF6, SLAMF7, SLAMF8, SLC11A1, SLC15A3, SLC31A2, SLC37A1, SLC37A2, SLC38A5, SLC45A4, SLC46A2, SLC4A3, SLC52A3, SLC5A2, SLC66A3, SLC6A15, SLC6A17, SLC6A4, SLC7A7, SLC8A1, SLCO2A1, SLIRP, SLIT2, SLITRK5, SMCO3, SMIM20, SMKR1, SMPD3, SMPDL3A, SMYD2, SNCA, SNRNP35, SNRPD2, SNRPE, SNRPF, SNX10, SNX20, SNX24, SOBP, SOCS2, SORBS2, SORCS1, SOX10, SOX12, SOX2, SOX8, SP110, SP140, SP5, SPA17, SPATA3, SPC24, SPEG, SPI1, SPIB, SPIN4, SPN, SPOCK1, SPON2, SPSB4, SRCIN1, SRGN, SRPX2, SSR4, ST13, ST3GAL5, ST6GAL2, ST6GALNAC6, STAB2, STAC2, STAMBPL1, STAP1, STAT1, STAT4, STING1, STK17A, STK17B, STK26, STK32C, STMN3, STOX1, STXBP6, SULF2, SUSD1, SUSD2, SUSD3, SV2A, SYT11, SYT9, TACSTD2, TBC1D10C, TBX21, TBXAS1, TC2N, TCEAL1, TCEAL4, TCEAL7, TCEAL9, TCF19, TCF21, TCN1, TESPA1, TEX30, TFAP4, TGFB3, THBS3, THEMIS2, THSD4, TIAM1, TIMD4, TIMM8B, TIMP1, TIPE2, TIPE3, TJP3, TK1, TLR2, TLR8, TMC8, TMEM106A, TMEM119, TMEM121, TMEM132C, TMEM14A, TMEM160, TMEM176A, TMEM200B, TMEM208, TMEM229A, TMEM236, TMEM252, TMEM273, TMEM35A, TMEM51, TMEM54, TMEM59L, TMEM63C, TMEM71, TMEM79, TMEM98, TMOD1, TMPRSS13, TMTC2, TNC, TNF, TNFRSF13C, TNFRSF18, TNFSF13B, TNFSF8, TNIK, TNK1, TNNI3, TNNT2, TOMM7, TOP2A, TOX, TP73, TPMT, TPPP, TPT1, TRAF3IP3, TRERF1, TRIM10, TRIM14, TRIM21, TRIM31, TRPC4, TSPAN11, TSPAN5, TSPYL4, TTC7A, TTYH2, TUBA4A, TUBB4A, TWF2, TWIST2, TXK, TXNDC17, TYROBP, UBA7, UBASH3A, UBE2C, UCHL1, UHRF1, UNC119, UNC5C, UQCRH, USP35, UTP14A, UXT, VAMP5, VAV1, VCAN, VIPR2, VNN2, VSIG10, VSIG4, VXN, WARS1, WAS, WDR38, WIPF1, WNK4, WNT10B, WNT11, WNT2B, WNT6, WNT9A, WSCD2, WWC1, XDH, ZBED8, ZBP1, ZBTB12, ZBTB7C, ZC3H12D, ZNF114, ZNF174, ZNF277, ZNF296, ZNF365, ZNF385A, ZNF521, ZNF536, ZNF710, ZNF831, ZNF853
Column: 42003_2023_4523_MOESM3_ESM.xlsx-D3-Unnamed_147
Caption: Across all 250 adipose tissue samples, a total of **1**  Supplementary Data 1-45

Genes (20): ANGPTL5, AVIL, BARX1, COL12A1, COL27A1, EN1, HOXA10, HOXA9, HOXC10, HOXC11, HOXC8, HOXC9, HOXD8, IRX1, IRX2, IRX3, MMP27, PLA2G5, PTGFR, SHOX2
Column: 42003_2023_4523_MOESM3_ESM.xlsx-D10-Supplementary_Data_10_Tissue-specific_differentially_expressed_genes_DEGs_in_the_five_adipose_tissues_of_the_five_populations_in_summer_and_winter
Caption: Across all 250 adipose tissue samples, a total of **1**  Supplementary Data 1-45

Genes (592): ABHD1, ABHD11, ABHD17A, ACAA1, ACP6, ACSL4, ACTA2, ACTG2, ADAM15, ADAMTS5, ADD3, ADTRP, AGPAT2, AGTRAP, AK1, AKAP11, ALDOA, ALG3, ALKBH3, ALKBH7, AMDHD2, ANAPC11, ANAPC15, ANGPT4, ANGPTL2, ANKRD2, ANKRD29, ANKRD39, ANKRD9, ANTKMT, ANTXR2, AP2S1, APOE, APOM, APP, APRT, ARHGEF19, ARHGEF26, ARRDC1, ARSG, ASIP, ASMTL, ASPG, ATOX1, ATP5F1C, ATP5F1D, ATP5F1E, ATP5IF1, ATP5MC1, ATP5ME, ATP5MF, ATP5MK, ATP5PB, ATP5PD, ATP5PF, ATP6V1F, ATPAF2, AVPI1, B3GAT3, BAD, BCAM, BCAP31, BLVRB, BOLA3, C7, CA12, CAP2, CARHSP1, CARS2, CCDC167, CCDC24, CCN3, CD320, CDC34, CDC45, CDHR5, CDPF1, CENPS, CENPX, CFAP100, CFB, CHCHD1, CHCHD10, CHCHD5, CHID1, CHMP2A, CHMP6, CHN1, CIB2, CIDEA, CILP2, CINP, CISD3, CITED1, CLDN15, CLIC4, CLPP, CMC4, CNN1, CNPY2, CNTN1, COA8, COASY, COBLL1, COL11A2, COL12A1, COL18A1, COL8A1, COLEC12, COMT, COMTD1, COPS6, COQ4, COQ7, COQ9, CPXM2, CREB3L2, CRIM1, CSF2RB, CTNNAL1, CUTA, CXCL12, CYP2D6, CYS1, CZIB, D2HGDH, DAAM1, DCBLD2, DDA1, DES, DGCR6L, DIXDC1, DKKL1, DMAP1, DNAJC19, DNAL1, DNLZ, DOCK3, DPH7, DTNBP1, DTYMK, DUSP15, DUSP28, DUT, DYNLRB1, E4F1, ECI1, ECSIT, EDEM1, EDF1, EDN1, EEF1D, EEF2KMT, EEFSEC, EFEMP1, EIF5B, EIPR1, ELF5, ELOB, EMC9, ENPP5, EPB41L3, EPS8L2, ERBIN, ERI2, ERMARD, ETFB, ETV6, EXOC1L, EXOC3L1, EXOSC4, EXOSC5, FAAP20, FABP5, FAHD1, FAM162A, FAM193B, FARP1, FARS2, FASTK, FBXL15, FBXO2, FBXW5, FILIP1L, FLAD1, FLNC, FMC1, GADD45GIP1, GAL, GALE, GALR3, GAMT, GATD1, GBGT1, GCAT, GCHFR, GDE1, GFER, GFUS, GLCE, GLS, GNB1L, GNG12, GNPTG, GPM6B, GPR146, GPX4, GSS, GTPBP6, GUK1, GXYLT1, GYPC, HAGH, HAGHL, HDAC10, HDDC2, HDGFL2, HDHD5, HEXD, HINT2, HIPK3, HMBS, HMCN2, HOXA4, HOXB2, HOXB3, HOXB5, HOXB6, HOXC4, HOXD3, HRAS, HSCB, HSD17B10, ID1, IDH3G, IER5L, IGSF10, IRX1, ISOC2, ITIH5, ITPA, ITPR1, IZUMO4, JAZF1, JOSD2, KCNK7, KCNMB1, KCTD12, KHK, KLF12, KRT10, KRTCAP2, LDHD, LGALS1, LLPH, LNP1, LRP6, LRRC24, LRRC61, LRRC8B, LY6D, MACROD1, MAD2L2, MAP2K2, MAP3K20, MCRIP2, MED11, MED29, METAP1D, METTL22, METTL27, MGST3, MICOS10, MICOS13, MIEF2, MIX23, MKKS, MLXIPL, MLYCD, MMAB, MOSPD1, MPG, MPV17L2, MRPL11, MRPL12, MRPL13, MRPL14, MRPL2, MRPL21, MRPL23, MRPL24, MRPL27, MRPL28, MRPL30, MRPL34, MRPL36, MRPL40, MRPL41, MRPL43, MRPL46, MRPL52, MRPL54, MRPL55, MRPL57, MRPL58, MRPS11, MRPS12, MRPS14, MRPS15, MRPS18A, MRPS2, MRPS25, MRPS5, MRTO4, MST1, MTFP1, MTG1, MTIF3, MTLN, MTX1, MUC20, MYADM, MYH11, MYL4, MYL9, MZT2B, NAA10, NAA38, NANS, NAPA, NAXE, NCBP2AS2, NDUFA1, NDUFA11, NDUFA13, NDUFA2, NDUFA6, NDUFA7, NDUFA8, NDUFA9, NDUFAB1, NDUFAF3, NDUFAF5, NDUFAF8, NDUFB1, NDUFB10, NDUFB4, NDUFB7, NDUFB8, NDUFB9, NDUFS3, NDUFS4, NDUFS5, NDUFS6, NDUFS7, NDUFS8, NDUFV1, NHERF2, NHP2, NIBAN1, NID1, NINJ2, NKD2, NME4, NNMT, NOL7, NOTCH2, NPR3, NRIP1, NSMF, NT5M, NTRK2, NUAK1, NUDT14, NUDT16L1, NUDT22, NUDT4, OSBPL3, OXLD1, PADI1, PAM16, PAOX, PARM1, PAXX, PCBD1, PCBD2, PCDH7, PCSK6, PDE5A, PDGFD, PDLIM3, PDLIM5, PELI2, PELI3, PET100, PEX11G, PEX14, PFKFB1, PFKFB4, PGD, PGLS, PIN4, PKN2, PLIN4, PLIN5, PLN, PLS3, PMM1, PMPCA, PNPLA2, PODN, POLR2E, POLR2F, POLR2I, POLR2J, POLR2L, POLR3H, POMC, PPM1L, PPP1R12A, PPP1R1A, PPP1R7, PQBP1, PRADC1, PROSER3, PRUNE2, PSMB1, PSMG3, PTGES2, PTGFRN, PTGR1, PTPMT1, PUS3, RALGAPA1, RANBP1, RARRES2, RBMS3, RELN, REXO4, RHBDD3, RNF166, RNF181, RNF38, RORC, RP9, RPAIN, RPL13, RPL22, RPL36, RPL36AL, RPLP1, RPLP2, RPP21, RPS10, RPS15A, RPS18, RPS19, RPS27L, RPS9, RXRG, S100A8, S100A9, SALL4, SAMD4A, SAMD8, SCD, SCNM1, SDF2L1, SELENOH, SELENOO, SEM1, SERF2, SERINC2, SESN2, SF3B5, SFRP2, SFXN5, SGK2, SH3PXD2B, SIRT4, SIVA1, SLC22A23, SLC38A2, SLIRP, SLX1A, SMAD1, SMIM1, SNAPC2, SNAPC5, SNRNP25, SNRPD1, SNRPD2, SNURF, SOD2, SOX18, SPATA6, SPTBN1, SSR4, STARD4, STX8, SUCLG1, SULF1, SWI5, SYNM, SYNPO2, TAF10, TAGLN, TALDO1, TAMM41, TARBP2, TBC1D4, TBC1D9, TBL1XR1, TCF15, TECR, TEX264, TGFB2, THAP4, THAP7, THBS1, THYN1, TIMM10, TIMM17B, TIMM50, TLCD1, TMA16, TMC6, TMEM100, TMEM11, TMEM120A, TMEM123, TMEM134, TMEM147, TMEM200A, TMEM205, TMEM234, TMEM47, TMEM52, TMEM80, TMEM88, TNFRSF6B, TP53I13, TPGS1, TPM1, TRAPPC1, TRAPPC5, TRIM63, TRMU, TRPS1, TRPT1, TSACC, TSKS, TSR3, TSSC4, TTC36, TTC9, TUBA8, TUFM, TXNRD2, TZMP1, UBE2L3, UBL4A, UBOX5, UBXN7, UFD1, UROS, UTRN, VAT1L, VEGFB, VPS25, WDR83, WDR83OS, WDR97, WFDC3, WWTR1, XPC, YIF1B, YJEFN3, YPEL2, ZBTB44, ZFPM1, ZFTRAF1, ZNF32, ZNF358, ZNF414, ZNF444, ZNF511, ZNF524, ZNF575, ZNF576, ZNF580, ZNHIT1
Column: 42003_2023_4523_MOESM3_ESM.xlsx-D10-Unnamed_3
Caption: Across all 250 adipose tissue samples, a total of **1**  Supplementary Data 1-45

Genes (36): ABI3BP, AGMAT, BMP2, CAMKK1, CCN3, COL6A6, CXCL14, EIF3F, EMX2, FGF1, FGF7, FN1, FNDC1, GDF10, IRX1, IRX5, KAZALD1, KERA, KRT24, LHX8, MN1, MYO5B, NDUFA10, NRN1, PLEKHA6, PPL, RGS22, SDHA, SFRP4, SHOX2, SIX2, TBX15, TWIST2, VCAN, VIT, VOPP1
Column: 42003_2023_4523_MOESM3_ESM.xlsx-D10-Unnamed_6
Caption: Across all 250 adipose tissue samples, a total of **1**  Supplementary Data 1-45

Genes (6): ADRA1A, BARX1, HOXC10, HOXC9, SLC7A8, TCF23
Column: 42003_2023_4523_MOESM3_ESM.xlsx-D10-Unnamed_9
Caption: Across all 250 adipose tissue samples, a total of **1**  Supplementary Data 1-45

Genes (51): ACSS3, ADGRG5, AKAP12, ARHGEF6, ATP8A1, BCL2A1, CCL22, CCR7, CD244, CD38, CD3G, CD8A, CLCF1, CRABP1, CX3CL1, CXCR6, DLK1, DTL, EFEMP1, EIF2S3, FCGR3A, GABRA1, GM2A, GMPPA, ICOS, IL2RB, IL7R, LGMN, LITAF, LTF, LY75, MCOLN2, MS4A7, P3H2, PLLP, RGS10, RGS18, SFRP2, SKAP2, SLAMF7, SLIT2, SMS, SMYD3, TCF21, TGM2, TMEM132C, TPD52, UCP1, VEGFC, WT1, XCL1
Column: 42003_2023_4523_MOESM3_ESM.xlsx-D10-Unnamed_12
Caption: Across all 250 adipose tissue samples, a total of **1**  Supplementary Data 1-45

Genes (106): ANGPTL5, ASIC1, BARX1, BASP1, BMP5, C4BPA, CA9, CAPN6, CD5, CDH1, CFB, CFI, CGN, CILP, CNTN1, COL12A1, CRB2, CXCL14, CYP17A1, DGKI, DKK2, DPEP2, DPP4, EMILIN1, EMX2, EN1, EVPL, EYA1, FAM180B, FST, GABRB3, GAS1, GATA5, GATA6, GJB3, GPM6A, GPR68, GRB14, GREB1, HAS1, HEPACAM, HOXA10, HOXA9, HOXC10, HOXC11, HOXC8, HOXC9, HOXD3, HOXD8, HOXD9, HTR1D, IGFBP2, IRX1, IRX3, ITGA7, KCNJ4, KCP, KLK10, KRT7, KRT8, KRT9, LAMP5, LGALS3, LRRN4, MAB21L1, MASP1, MEIS2, MMP27, MSLN, MYRF, NKX3-2, OLR1, PDK3, PDPN, PITX1, PLAC8, PODN, PRRX1, PTGFR, PTGIR, PTPN7, PTPRQ, RHPN2, ROR2, RSPO1, RTN4RL1, SFRP4, SHOX2, SKAP2, SLC45A4, SLIT2, SYT8, TBX15, TGM2, TMEM151A, TMEM61, TMEM98, TNFAIP6, UNC5C, UPK1B, UPK3B, VIPR2, VIT, WNT16, WNT2, WNT2B
Column: 42003_2023_4523_MOESM3_ESM.xlsx-D10-Unnamed_15
Caption: Across all 250 adipose tissue samples, a total of **1**  Supplementary Data 1-45

Genes (39): ADAM18, ADAMTS7, ANKRD29, BARX1, BNC1, CDH15, CHI3L1, CPZ, CREB5, CYP17A1, DPYSL3, EBF4, ENPP5, FBLN7, FBXO2, FBXO36, GLIS1, GLP1R, HOXB2, HOXB5, HOXB6, HOXC4, IGFBP3, IRX1, IRX2, KASH5, MAP3K15, NEUROG2, NMU, PAPLN, PHEX, PROCR, RAPSN, RPGRIP1, SERINC2, SLC43A2, SLC7A10, SOBP, STARD10
Column: 42003_2023_4523_MOESM3_ESM.xlsx-D10-Unnamed_18
Caption: Across all 250 adipose tissue samples, a total of **1**  Supplementary Data 1-45

Genes (60): ANGPT4, ANGPTL5, ANKRD33, BMP5, BNC1, C1QTNF7, CAMKK1, CAPN3, CHODL, CPE, CXCL14, FAM180A, FAM180B, FAM221B, FGF1, FGF18, FGF7, FMOD, FOXD1, GADD45G, ITIH4, JCHAIN, KCNA6, KERA, KLF5, KRT18, LHX8, LIF, LIPC, LSP1, MGP, MMP12, MNMIP1, MRGPRF, MUSTN1, NFATC2, NRN1, NXPH4, OSR1, PDGFRL, PDZK1IP1, PERM1, PERP, PI3, PLAUR, PPL, PRRX2, PTN, ROBO3, S100A2, S100A4, SCG5, SERPINF2, SHOX2, TBX1, TBX15, TEDC1, TENM2, TMEM61, YPEL4
Column: 42003_2023_4523_MOESM3_ESM.xlsx-D10-Unnamed_21
Caption: Across all 250 adipose tissue samples, a total of **1**  Supplementary Data 1-45

Genes (28): ADAMTS1, ALDH1A2, ALOX15, APOLD1, ATF3, CD24, CLDN3, CXCL14, DNASE1L2, EYA4, GPA33, GPR171, HOXC10, IRF6, ISL2, LRP1B, PHF24, PITX2, S100A3, SH2D1A, SH3YL1, SLC1A2, SLC25A23, TCF21, TCF23, TGM2, WIF1, WT1
Column: 42003_2023_4523_MOESM3_ESM.xlsx-D10-Unnamed_24
Caption: Across all 250 adipose tissue samples, a total of **1**  Supplementary Data 1-45

Genes (34): ADAMDEC1, ADRB3, ALOX15, ARHGAP45, BCL2A1, CALCB, CLDN10, CNN2, DLK1, EFEMP1, ERBB3, GRAP2, HCK, HK3, HSPA8, ICOSLG, JAK3, KPNA2, KRT23, MERTK, NCAPG, NRROS, PHACTR3, PIK3R5, PLCB2, RGS2, SAMHD1, SKAP2, SMPD3, SP9, TCF21, TMEM132C, TRH, WT1
Column: 42003_2023_4523_MOESM3_ESM.xlsx-D10-Unnamed_27
Caption: Across all 250 adipose tissue samples, a total of **1**  Supplementary Data 1-45

Genes (190): ABI3BP, ACER2, ACP5, ADAM23, ADAMTSL1, AFAP1, AK5, ANGPT4, ANGPTL5, ANK3, ANKRD55, AQP1, ARHGAP32, ARID5B, ARVCF, ATP10A, ATP1A2, ATP8B1, BARX1, BCL2A1, BMP1, BMPR2, CAPN6, CCDC102B, CCDC88B, CCL26, CCN6, CD24, CD7, CDH19, CDH2, CELSR1, CHRM3, CHRNE, CIB2, CILP, CLMN, CMTM5, CNDP2, CNN1, CNTN1, CNTN4, COL12A1, COL23A1, CORO1A, CRB1, CTSZ, CXCL14, DDR2, DGKB, DKK2, DLX4, DOCK5, DOK2, DUOX1, DUOX2, EMX2, EN1, EPHA7, EYA1, FAM180B, FAT4, FHDC1, FHOD3, FLNC, FLT4, FNDC1, FOSB, FOXC2, FOXP2, FRZB, FST, GABRB3, GAS2, GIMAP1, GJC2, GLP1R, GLRX, GMFG, GPX1, GRB14, GREM1, GTSE1, HCN4, HCST, HECW2, HHIP, HIPK3, HOXA10, HOXA9, HOXB8, HOXC10, HOXC11, HOXC8, HOXC9, HOXD10, HOXD3, HOXD8, HS6ST2, HSPB7, HTR4, IDH2, IFI30, IGF2BP2, IGSF3, IRX1, ITGA8, ITGA9, KBTBD11, KCNA6, KRT7, LAMA3, LOXL2, LRP2, LRRC73, LST1, LYPD6, MAG, MKX, MLIP, MMP17, MMP9, MPZ, MTMR7, MYOCD, NEBL, NEURL2, NFAT5, NFATC2, NKX3-2, NLGN3, NPTX1, NRIP3, NSG1, NXPH2, OXT, PARVG, PIEZO2, PKHD1L1, PLA2G5, PLAG1, PLCE1, PLP1, PODN, PPM1E, PRG4, PRKG2, PROX1, PRRX1, PTGFR, PTPN18, RELN, RENBP, SBSPON, SCN3B, SCUBE2, SDF2L1, SEL1L3, SFRP4, SFXN2, SHOX2, SLN, SRCIN1, STEAP4, STXBP4, TAFA5, TANC2, TBX15, TBX18, TFCP2L1, TIAM2, TLDC2, TMEM255A, TMOD1, TNFAIP6, TNNI2, TOR4A, TPRG1, TREML1, TRPV2, TSKS, TTC36, UPK3B, USP49, WNT16, WNT2, WNT4, ZBTB20, ZDHHC23, ZFHX4
Column: 42003_2023_4523_MOESM3_ESM.xlsx-D10-Unnamed_30
Caption: Across all 250 adipose tissue samples, a total of **1**  Supplementary Data 1-45

Genes (203): ACSM3, ACTA2, ADAP2, ADORA2A, ADORA3, ADRB1, AFAP1L2, AGER, AGPAT4, ANGPTL7, ANO9, ART4, ATP1A2, ATP1B2, BAIAP3, BDKRB2, BEX5, BFSP1, BRSK1, CA11, CA12, CACNA1D, CACNG4, CASKIN2, CD207, CDH7, CDH8, CDO1, CEBPA, CIDEA, CLDN15, CLIC5, CNMD, CNN1, CNP, CNTFR, COL21A1, COL28A1, COL4A5, COL4A6, CSRP2, CTNNAL1, DCSTAMP, DDAH1, DES, DGKG, DIRAS3, DLX5, DMBT1, DPF1, DSTN, DTNA, E2F8, EDN1, EFNA3, EGFL8, ELF5, ENHO, EXOC1L, EYA1, EYA2, FAM171A1, FAM3B, FBXL22, FBXO2, FFAR3, FOXC1, FOXC2, FOXD2, FOXL1, FOXO6, FRRS1L, GAL, GALNT17, GIPR, GJB5, GPR176, GPR75, GPRC5A, GRIP2, HCN4, HMCN2, HOXB5, HRC, HS3ST1, HSPB7, HTRA4, IL11, INAVA, IRAG1, IRX1, IRX2, ISL2, ITGB4, JPH2, KCNA5, KCNH2, KLK10, LDB3, LMO3, LTF, MAB21L2, MAP3K15, MAPK13, MEIS1, MEST, MLIP, MMP17, MSR1, MTMR7, MYH11, MYL9, NCAM1, NCS1, NDP, NDRG4, NKAIN1, NPTX1, NR2F2, NRIP2, NTRK3, NUDT4, PARD6B, PAX2, PDLIM3, PDZD4, PDZD7, PDZRN4, PGM5, PHEX, PITX1, PLCXD3, PLEKHA7, PLN, PRDM16, PRRT1, PTGDR2, PTPDC1, PTPRU, RASL12, RBM24, RCAN2, REC114, RGS11, ROBO2, RTKN, S100A1, S1PR3, SACK1D, SBSPON, SCD5, SCUBE3, SELP, SEMA3B, SERPINB5, SGCA, SGCG, SH3GL3, SHOX2, SIGLEC1, SIGLEC15, SLC22A3, SLC2A1, SLC6A17, SLC6A6, SLC7A5, SMCO3, SMIM5, SMPX, SPEG, SPOCK1, SPP1, SPTSSB, STAC2, STAR, STMN3, SUSD2, SUSD4, SVOPL, SYT11, TAGLN, TBX4, TENM1, TENT5B, TGFA, THBD, TLL2, TMEM100, TMEM130, TMEM252, TOX2, TPM1, TPM2, TREM2, TRNP1, TSPAN5, TUBB4A, TXLNB, USP43, WNK2, ZBTB7C, ZDHHC21, ZFR2
Column: 42003_2023_4523_MOESM3_ESM.xlsx-D10-Unnamed_33
Caption: Across all 250 adipose tissue samples, a total of **1**  Supplementary Data 1-45

Genes (744): AAK1, ABCA1, ABHD15, ABL2, ACAP2, ACOT11, ACP2, ACR, ACSS3, ACVR1C, ADA, ADAM19, ADAMTS1, ADAMTS18, ADAMTS3, ADAMTS6, ADCY7, ADIRF, AFAP1, AGER, AGMAT, AGO1, AHCYL1, AKAP12, ALDH1A3, ALKBH7, ALX1, ALX3, AMT, ANGPT4, ANGPTL4, ANGPTL5, ANKRD13D, ANTKMT, ANTXR1, AP1M2, ARHGAP19, ARHGEF38, ARL5A, ARL8B, ASB2, ASIP, ASTN1, ATF5, ATM, ATP10D, ATP13A3, ATP5ME, ATP6V1A, ATP6V1C2, ATP7A, ATP8A1, AVPR1A, AZGP1, B3GALT4, BANK1, BARX1, BAZ1A, BCL2, BCL2L15, BCL7C, BGLAP, BICDL1, BMP5, BMPR2, BOK, BRAT1, BUB1B, C1QTNF1, C3AR1, C5AR2, CACNA2D2, CAMSAP3, CAPN8, CASP7, CATSPERZ, CBL, CBS, CC2D2B, CCBE1, CCDC107, CCDC116, CCDC141, CCDC154, CCDC33, CCDC78, CCDC88A, CCER2, CCN5, CCND2, CCNO, CCNP, CCR5, CD101, CD14, CD200R1, CD22, CD27, CD300A, CD300E, CD80, CD84, CD86, CDCP1, CDH23, CDHR4, CDK6, CEP72, CFAP100, CFAP410, CFAP52, CHCHD6, CHML, CHMP2A, CHODL, CHRNB4, CHST11, CHST3, CIMAP1A, CIMIP2B, CIRBP, CKM, CLCF1, CLDN1, CLDN5, CLDND2, CLEC3B, CLEC4D, CLEC4E, CLEC7A, CMC4, CNMD, CNOT7, COL11A1, COL11A2, COL12A1, COL4A3, COL7A1, COMMD4, COMP, COXFA4L2, CPEB4, CPLX1, CPNE9, CPPED1, CPT1A, CREB3L3, CREB5, CRIP1, CRIP2, CSF3, CST6, CTSZ, CXCL14, CYFIP2, CYTIP, D2HGDH, DBP, DDAH2, DDX21, DEGS2, DENND4A, DENND5B, DENND6B, DEPTOR, DGCR6L, DIAPH2, DLG2, DMAP1, DMKN, DMPK, DNAJB14, DNAJC4, DOCK2, DOCK8, DPY19L3, DPY19L4, DUOX1, DUOXA2, DYNLT2, E2F7, EDIL3, EEF1A2, EFNA4, EGFL7, EIF2AK2, EMB, EMX2, EN1, ENPP1, ENTPD5, ENTPD7, EPS8L2, ERAP1, ERAS, ERCC4, ESR1, ETV2, EXD3, EYA4, F5, FAAH, FAM111B, FAM185A, FAM216B, FAM221B, FAM229A, FAM78B, FAM89B, FBLN5, FBN1, FBXL15, FBXL20, FBXL8, FBXO30, FBXW9, FCER1G, FGF18, FGF2, FGF7, FLVCR1, FMN1, FNDC5, FOXD1, FOXN2, FREM2, FST, FXYD7, FYB1, FZD9, GABRA1, GABRB2, GALNT15, GAN, GAS2L3, GAS6, GCSH, GDF1, GDF10, GDPD3, GDPD5, GFI1, GFOD1, GFRA1, GGT5, GK5, GLA, GMFG, GNAZ, GNB1L, GNB3, GNG8, GOLGA7B, GPC3, GPR146, GPR174, GPR3, GPR62, GPX3, GRK3, GSN, GUCA1A, HAND2, HAS1, HDAC9, HDGFL2, HEATR5B, HEG1, HELB, HHLA2, HINT2, HIVEP3, HK2, HK3, HMBOX1, HMCN1, HOXA11, HOXA6, HOXC11, HOXC13, HOXC8, HPGDS, HRAS, HRCT1, HS2ST1, HSD11B1, HSD17B1, HSD17B3, HSF4, HYI, ID1, IFI30, IFIT1, IGF1, IGFBP3, IGSF10, IKZF1, IKZF2, IKZF3, IL10RA, IL17RC, IL18, IL18R1, IL2RA, IL2RG, IL33R, IL3RA, INAFM1, INHA, INKA1, INO80D, IPCEF1, IQCN, IQGAP2, IRF8, IRX1, ISOC2, ITGA4, ITGA7, ITGAL, ITGAM, ITIH3, ITIH4, IZUMO4, KANK4, KAZALD1, KCNB2, KCND3, KERA, KLB, KLF5, KLHL17, KLHL6, KMO, KRTCAP3, KYNU, LACC1, LCN6, LCP2, LDLRAD4, LENG1, LGALS4, LHFPL2, LHX8, LIN37, LMF2, LMNTD1, LMNTD2, LMO1, LMOD3, LNPEP, LONRF3, LPCAT2, LPP, LRP12, LRP1B, LRRC58, LRRC8C, LSP1, LTB4R, LTK, LUC7L, LY75, LYN, MAB21L1, MACF1, MAN2A1, MANEA, MAP3K7CL, MAPDA, MAPK11, MAPK12, MAPK15, MAPK8IP3, MBNL3, MDFI, MDM4, ME2, ME3, MED12L, MEF2B, METTL26, METTL27, MFAP2, MICAL2, MICALL2, MID1, MIF, MLIP, MNMIP1, MOB2, MOSPD2, MPEG1, MPG, MRC1, MRGPRF, MRNIP, MRPL23, MRPL36, MRPL41, MRPS6, MS4A2, MST1, MTMR8, MTPN, MUSTN1, MYEF2, MYO10, MYO7A, MYRF, MZT2B, NALCN, NAPRT, NBEAL1, NCAPH2, NCF2, NCF4, NCKAP1L, NDUFB10, NDUFB7, NELL1, NEXMIF, NF1, NHLRC2, NIPA1, NKX3-2, NLRP3, NME3, NOL3, NOXA1, NPDC1, NRG2, NRIP3, NRN1, NRP2, NRTN, NUDT14, NUDT16, NUDT18, NUDT9, NXPH2, NYAP2, OMD, OTOGL, OVGP1, P2RY8, PACSIN3, PAG1, PANK3, PAPPA, PARD3B, PARP14, PAX1, PCGF1, PDGFA, PELI3, PHACTR2, PHF24, PI16, PI3, PIK3AP1, PIK3CG, PIP5K1B, PITX1, PITX2, PLAC9, PLAGL2, PLCG2, PLEK, PLEKHG6, PLEKHH3, PLIN2, PLOD2, PLPPR3, PLXDC2, PLXNC1, POFUT4, POLR2I, POLR2L, POLR3G, POMC, POU6F2, PPL, PPP1R35, PPP1R3G, PPP2R2C, PPP5C, PRAM1, PRDM2, PREX1, PRKAA2, PRKCB, PRKG2, PRR11, PRR19, PRR22, PRR36, PRRG2, PRRX2, PRSS23, PRSS33, PRSS53, PRUNE2, PRXL2B, PSD3, PSMG3, PTAFR, PTGER2, PTH1R, PTPN14, PTPRC, PTPRCAP, PTPRJ, PTPRZ1, PYY, RAB19, RAB39A, RABAC1, RAC3, RAPH1, RAPSN, RARRES2, RASAL1, RASGRP1, RASL11A, RASL11B, RBL1, RBPJ, RC3H2, RCAN3, RDH5, REN, REX1BD, RFX5, RGS13, RGS22, RGS5, RGS7, RHBDD3, RHOH, RHOV, RNF125, RNF187, RNF213, RNF223, RNF224, RNH1, ROBO1, ROM1, ROMO1, RORC, RP2, RP9, RPLP2, RPS19BP1, RPS28, RSAD2, RTN4R, RUBCNL, RUNX1, S100A13, S100A14, S100A2, SAMHD1, SCG5, SCIMP, SCN8A, SCRN2, SCT, SCUBE2, SDR16C5, SDR42E2, SEL1L3, SELENOM, SELENOO, SEMA5A, SERGEF, SFRP4, SFT2D3, SGK1, SH2D1B, SHC2, SHD, SHOX2, SHROOM2, SIDT1, SIGIRR, SIRPB2, SIVA1, SLA2, SLAMF6, SLC10A5, SLC12A2, SLC13A5, SLC15A3, SLC24A1, SLC27A6, SLC2A13, SLC2A4RG, SLC30A1, SLC30A7, SLC34A3, SLC38A1, SLC39A10, SLC39A14, SLC39A5, SLC4A11, SLIT3, SMCR8, SMPX, SNCG, SNRNP70, SORCS1, SOWAHA, SOX18, SPAG8, SPATA1, SPON2, SPRY3, SRFBP1, SRGN, STAC3, STAR, STAT4, STC2, STEAP2, STK17B, STK32C, STON2, STXBP4, SUCNR1, SULF1, SUSD1, SVOPL, SYK, SYNJ2, TANC2, TANGO2, TBCK, TBX15, TCAP, TEDC1, TENM1, TENM4, TENT5B, TFEC, TFRC, TGFBR3L, THRB, TIAM1, TIGD3, TIMP3, TIPARP, TLR7, TLR8, TM4SF19, TMEM121, TMEM144, TMEM150B, TMEM170B, TMEM178A, TMEM178B, TMEM240, TMEM26, TMEM35B, TMEM42, TMEM61, TMEM63C, TMEM80, TMEM86B, TMEM98, TMIE, TMOD4, TMSB10, TMSB15B, TMTC1, TNFAIP3, TNFSF10, TNFSF18, TNFSF8, TNNC1, TNNC2, TNNT3, TOP2A, TP53I13, TPGS1, TPP1, TPPP3, TPRG1, TRAPPC5, TRIM45, TRIM56, TRMT44, TRMT61A, TRMT9B, TRPC6, TRPM6, TSPAN4, TSPOAP1, TSR3, TSSC4, TTC12, TTPAL, TULP1, TULP2, TUSC1, UBR1, UBXN11, UBXN6, UCN, UGGT1, USF3, VAMP5, VASH2, VILL, VOPP1, VPS28, VWA2, VWA5A, WDFY3, WDFY4, WDR86, WFIKKN2, WHR1, WNK4, WNT11, XK, ZBTB20, ZBTB6, ZCWPW1, ZDHHC1, ZFTRAF1, ZFYVE21, ZMYND10, ZNF185, ZNF385C, ZNF444, ZNF524, ZNF579, ZNF580, ZNF784, ZNF839, ZNHIT2, ZSWIM6
Column: 42003_2023_4523_MOESM3_ESM.xlsx-D10-Unnamed_36
Caption: Across all 250 adipose tissue samples, a total of **1**  Supplementary Data 1-45

Genes (25): ACTA1, ADCYAP1R1, CAMK2A, CMKLR2, COL8A1, CTH, DDAH1, DLX3, EYA4, FOXD1, GATA5, HAS1, HOXC10, HOXC11, HOXC9, IGFBP3, IGFN1, PITX2, SLIT2, TCF21, TCF23, TMEM59L, TMEM63C, TP53INP2, WT1
Column: 42003_2023_4523_MOESM3_ESM.xlsx-D10-Unnamed_39
Caption: Across all 250 adipose tissue samples, a total of **1**  Supplementary Data 1-45

Paper: PMC9908986 (part 8 of 13)
